Paper: PMC5138608
Source: Rummagene, which extracts columns of genes from supplementary tables. Genes are given as human symbols even where the study used another organism, and not in the table's order.

Column: srep38544.nxml--Gene
Caption: expressed as % control. The primer sequences used in the study were listed in **Table 3**  The primer sequencesMuRF1ReverseMAFbxFOXO1POMCAgRPCARTNPYIL-1βTNF-αGAPDH
Genes (6): CARTPT FBXO32 FOXO1 GAPDH NPY POMC
